Paper: PMC5504716 (part 2 of 3)
Source: Rummagene, which extracts columns of genes from supplementary tables. Genes are given as human symbols even where the study used another organism, and not in the table's order.

Column: 12967_2017_1252_MOESM2_ESM.xlsx-Table_S5_Gene_Sets_AML-NR-Unnamed_50
Caption: was performed. Cell suspensions (from viably frozen cell suspensions) were stained as previously described [**2**]  Additional file 2. Supplemental tables
Genes (64): PER1, AP3D1, POLR2E, CUEDC2, KLF10, ROMO1, TBC1D2B, PIM1, C5AR1, LAMP1, SREBF1, BID, STXBP2, ADAM15, CRLF2, PIN1, GAS6, RASGRP4, POLR2I, TNFAIP3, CEBPB, AGTRAP, HCK, TRPV4, GFRA2, P2RX1, SRF, CTSA, ADAMTSL4, JUNB, UBE2S, LGALS9, CSF1R, SHKBP1, MUC1, CSK, BMP3, TIAM1, GPS1, COMT, CD4, TYROBP, OSM, RNF144B, MAP3K6, HMOX1, TLN1, PDE4B, PLEKHG2, NEURL1, ICAM1, NFKBIA, PPP2R1A, LILRB1, PTPRE, FURIN, ATP6AP1, WAS, IL11, MAPKAPK3, CIAO3, SPI1, CDKN1A, PRELID1

Column: 12967_2017_1252_MOESM2_ESM.xlsx-Table_S5_Gene_Sets_AML-NR-Unnamed_51
Caption: was performed. Cell suspensions (from viably frozen cell suspensions) were stained as previously described [**2**]  Additional file 2. Supplemental tables
Genes (64): SIK1, HBZ, GNB2, MAPK7, TGFB1, PLAUR, IRF5, CRLF2, MYO1E, SOCS3, CEBPB, LPAR3, NFKBIA, ILK, ZFP36, SEMA4A, SHKBP1, PPP1CA, VSIR, WBP2, G0S2, POLR2J, SREBF1, SGSM3, CD14, THBS1, CD151, TNFAIP3, MYD88, SPI1, DDIT4, CIAO3, POU2F2, SRF, UBE2S, FAM20C, NR4A1, NACC2, CUEDC2, NDP, PSMB3, PIN1, ICOSLG, DUSP1, NEURL1, STK11, FIBP, CSF1R, MTA1, C5AR1, RELT, ARID5A, ICAM1, CEBPD, NR4A3, BSG, SNX33, PER1, BAG1, STX5, CHST2, PLXNA4, NOTCH1, RARA

Column: 12967_2017_1252_MOESM2_ESM.xlsx-Table_S5_Gene_Sets_AML-NR-Unnamed_52
Caption: was performed. Cell suspensions (from viably frozen cell suspensions) were stained as previously described [**2**]  Additional file 2. Supplemental tables
Genes (65): MTA1, GPI, SASH3, ADRM1, SIK1, SIGLEC9, PPP1CA, GAS6, LAMP1, PER1, NDP, PIN1, BCL3, IGFBP4, CD300C, NFKBIA, UNC119, VEGFA, SLC25A19, GNG3, MAP2K2, AP1M1, ADAM15, THEMIS2, PLAUR, HBZ, EIF4EBP1, MAP3K6, TNFAIP3, BMP3, PPP2R5B, PSMC4, VSIG4, SREBF1, P2RX1, CD4, POR, CSF1R, CXCR4, MAFB, RUVBL2, PPP2R1A, DUSP2, TIAM1, FIBP, FKBP8, HCK, AVPI1, ILK, PLEKHG2, UNC13D, C5AR1, NOTCH1, PTGIR, RASGRP4, IER3, PIK3R6, PDE4B, RIN1, LGALS1, SERPINA1, G0S2, PIM1, GADD45B, STK11

Column: 12967_2017_1252_MOESM2_ESM.xlsx-Table_S5_Gene_Sets_AML-NR-Unnamed_53
Caption: was performed. Cell suspensions (from viably frozen cell suspensions) were stained as previously described [**2**]  Additional file 2. Supplemental tables
Genes (65): NISCH, SIK1, ZFP36L2, PTPA, PPT1, NR1H2, C5AR1, CSK, PIK3R6, ILK, BMP3, GNG3, SASH1, MTCL2, SRF, CDKN1A, CEBPB, CD4, BCL3, BAG1, JUNB, LGALS9, NFKBIB, PLK2, ZFP36, GAS6, CFP, NFKBIA, NR4A3, PIEZO1, RELT, PPP1R9B, CSF1R, SSH1, MAPKAPK3, NEURL1, DAP, HBZ, TRPV4, ICAM1, IER3, HBE1, ARID5A, GPI, HMGA1, STK11, PLXND1, NTSR1, HCK, CDK16, PLEKHG2, CD14, OSM, PPP1CA, TGFB1, HMBS, RASGRP4, NOTCH1, RUVBL2, VEGFA, NCSTN, HSF1, TESC, PIN1, FKBP8

Column: 12967_2017_1252_MOESM2_ESM.xlsx-Table_S5_Gene_Sets_AML-NR-Unnamed_54
Caption: was performed. Cell suspensions (from viably frozen cell suspensions) were stained as previously described [**2**]  Additional file 2. Supplemental tables
Genes (62): GFRA2, PLD2, TGFB1, ICAM1, PPP1CA, PKN1, LAMTOR1, SASH1, MAP2K3, PSMD3, ATP6V1F, RASGRP4, MAP2K7, AP3D1, PER1, VEGFA, HCFC1, GNG3, RPS6KA4, UBE2S, MAPK3, CSK, SRCAP, RARA, NDP, ZFP36, ITGB2, ATP6AP1, HSF1, PIK3R5, GAS6, GPX1, CEBPB, PIP5K1C, GPI, UNC119, NFKBIA, FURIN, HMOX1, GLUL, TIAM1, BCL3, CYFIP1, NFKBIB, LGALS1, RCC2, RUVBL2, C5AR1, NTSR1, ITGA5, PKM, IGFBP4, PDE4B, TPT1, NR4A1, THBS1, PPP2R1A, CEBPD, PLAUR, JUND, TBC1D2B, LILRB1

Column: 12967_2017_1252_MOESM2_ESM.xlsx-Table_S5_Gene_Sets_AML-NR-Unnamed_55
Caption: was performed. Cell suspensions (from viably frozen cell suspensions) were stained as previously described [**2**]  Additional file 2. Supplemental tables
Genes (62): STXBP2, BCL3, QSOX1, PTPA, CEBPB, MAPK3, GFRA2, HMOX1, CD4, OSM, NAPA, TRIO, LILRB1, MAPK7, VEGFA, JAK3, SIK1, HMBS, HSF1, MICAL1, HCK, TYROBP, SGSM3, VSIG4, NELFE, RCC2, MTCL2, THEMIS2, ADRM1, NFKBIB, THBS1, PLOD3, NISCH, HOXA2, PDE4B, LRRK1, DAP, NOTCH1, CSF1R, SASH1, SOCS3, AP1M1, NEURL1, IL11, LRP8, RUVBL2, GNG3, TLN1, C5AR1, LGALS9, CEBPD, MYO9B, ARID5A, PKN1, TPD52L1, UQCRC1, STK11, GPX1, IRF5, PPP2R1A, MAPKAPK3, TGFB1

Column: 12967_2017_1252_MOESM2_ESM.xlsx-Table_S5_Gene_Sets_AML-NR-Unnamed_56
Caption: was performed. Cell suspensions (from viably frozen cell suspensions) were stained as previously described [**2**]  Additional file 2. Supplemental tables
Genes (63): FURIN, LPAR3, LILRB4, ARID5A, RARA, BCL3, LILRB1, IGFBP4, CUEDC2, TWF2, PLA2G2F, UNC13D, ADRM1, BID, NFKBIA, CSRNP1, SASH3, IRF5, SOCS3, CEBPD, HERPUD1, IRF7, TIAM1, PLSCR3, NOTCH1, TRIM8, PER1, RPS6KA4, ICAM1, GRAMD4, TESC, DLL1, BMP3, TYROBP, AVPI1, NR4A1, C5AR1, VEGFA, MAPK3, MICAL1, INPPL1, IL15RA, GAS6, MAP2K7, WBP2, CEBPB, RUVBL2, CSF1R, GNG3, SSH3, ATP6V1F, HMBS, NR4A2, SASH1, GNB2, DDIT3, THBS1, VSIR, WAS, CSK, TNFAIP2, PLD2, PTPA

Column: 12967_2017_1252_MOESM2_ESM.xlsx-Table_S5_Gene_Sets_AML-NR-Unnamed_57
Caption: was performed. Cell suspensions (from viably frozen cell suspensions) were stained as previously described [**2**]  Additional file 2. Supplemental tables
Genes (59): LGALS1, ICAM1, CFP, LGALS9, MAPK3, POR, SOCS3, ITGAM, USF1, CD4, NEURL1, ARID5A, PIK3R6, BCL3, PIM1, QSOX1, ITGB2, MAP2K7, SASH1, ADRM1, BMP3, DPYSL2, XYLT1, TLN1, LAT2, HCK, HK1, STIM1, TYK2, DAP, MAPK7, NR4A2, RNF144B, BAG6, NCSTN, RASGRP4, RELT, TYROBP, ARHGEF11, PIN1, UBE2S, FERMT3, C5AR1, BID, IGFBP4, RPS6KA4, TNFAIP3, BLOC1S1, NOTCH1, SERPINA1, HMOX1, ATP6V1F, GNG3, NFKBIA, SASH3, DDIT3, RARA, ICOSLG, LILRB1

Column: 12967_2017_1252_MOESM2_ESM.xlsx-Table_S5_Gene_Sets_AML-NR-Unnamed_58
Caption: was performed. Cell suspensions (from viably frozen cell suspensions) were stained as previously described [**2**]  Additional file 2. Supplemental tables
Genes (64): SASH3, AVPI1, TWF2, ICAM1, DAGLA, POR, LGALS9, NCSTN, CSK, GRAMD4, MAP2K3, DDIT3, SEMA4A, P2RX1, ICOSLG, LILRB1, STK11, INPPL1, NEURL1, PSMB3, JAK3, PER1, TYROBP, PCK2, GFRA2, NFKBIB, ITGAX, NR1H2, PIM1, TRPV4, SSH1, CSF1R, NR4A2, ZFP36L2, DAP, GRK6, CHST11, TFE3, CSRNP1, SASH1, LRP8, GRINA, NTSR1, LIMK1, RARA, SLC50A1, ARMC6, PIK3R6, MAP3K6, PIK3R5, HSF1, HMGA1, ARID5A, HCK, PPP1R9B, HMOX1, VSIR, IRF5, TIAM1, MAP2K2, ADRM1, PLD2, NR4A1, RAD23A

Column: 12967_2017_1252_MOESM2_ESM.xlsx-Table_S5_Gene_Sets_AML-NR-Unnamed_59
Caption: was performed. Cell suspensions (from viably frozen cell suspensions) were stained as previously described [**2**]  Additional file 2. Supplemental tables
Genes (59): GRINA, BID, PTBP1, PIM1, NFKBIA, IGFBP4, HMBS, NIBAN2, TNFAIP2, ICAM1, ITGAM, CYFIP1, PSMC4, TLN1, TFEB, TNFAIP3, CDK16, MAP2K3, ZFP36L2, C5AR1, PKN1, IRF5, HOXA2, NR4A3, USF1, DDIT4, RARA, ADRM1, TRPV4, ITGB2, TGFB1, MKNK2, RGL1, PIK3R6, ARHGEF11, NOCT, TFE3, CSK, LPAR3, GRN, BMP3, PLD2, PIN1, NOTCH1, TPD52L1, CHST11, SASH3, STK11, VEGFA, DSPP, JAK3, SERPINA1, ARMC6, GPX1, MAPKAPK3, RPS6KA4, NEURL1, PKM, NR4A1

Column: 12967_2017_1252_MOESM2_ESM.xlsx-Table_S5_Gene_Sets_AML-NR-Unnamed_60
Caption: was performed. Cell suspensions (from viably frozen cell suspensions) were stained as previously described [**2**]  Additional file 2. Supplemental tables
Genes (58): IER3, PIK3R6, RAB5C, SASH1, ARMC6, UQCRC1, ITGB2, VEGFA, THOC6, UNC119, ICOSLG, NTSR1, CUEDC2, GPS1, ARHGEF11, CSK, TBC1D1, GPX1, RELT, USF2, AVPI1, PIM1, DLL1, POR, MAPK3, DDIT3, HMOX1, POU2F2, DAP, CDKN1A, HSF1, HCK, DUSP1, HOXA2, OSM, LILRB4, JAK3, WAS, STK11, BMP3, TWF2, PLAUR, SOCS3, TYK2, EGLN3, NFKBIB, TGFB1, NIBAN2, HPS1, NR4A3, ITGA5, FIBP, NUAK2, PKN1, GNG3, NFKBIA, STX5, MAP2K7

Column: 12967_2017_1252_MOESM2_ESM.xlsx-Table_S5_Gene_Sets_AML-NR-Unnamed_61
Caption: was performed. Cell suspensions (from viably frozen cell suspensions) were stained as previously described [**2**]  Additional file 2. Supplemental tables
Genes (54): LGALS1, DDIT3, GPI, TNFAIP3, PIK3R5, CNP, CSF1R, CD151, CXCR4, SOCS3, RAB4B, SSH1, PKN1, POU2F2, ADRM1, NR1H2, HMOX1, UBXN1, DUSP1, FKBP8, MTCL2, SEMA4A, CLIC1, GPX1, MAPK7, SLC38A2, JAK3, RPS6KA4, PIN1, ZFP36, PSMD3, HSF1, GSDMD, ANKS1A, NFKBIA, THOC6, VEGFA, CXCL2, LAT2, MAP3K6, BMP3, PTGIR, MAPK3, PLD2, CSK, DLL1, NOTCH1, THBS1, IL11, WBP2, HCFC1, DPYSL2, PCK2, OSM

Column: 12967_2017_1252_MOESM2_ESM.xlsx-Table_S5_Gene_Sets_AML-NR-Unnamed_62
Caption: was performed. Cell suspensions (from viably frozen cell suspensions) were stained as previously described [**2**]  Additional file 2. Supplemental tables
Genes (57): DDIT4, C5AR1, USF1, MAP2K2, RARA, IER3, SOCS3, HCFC1, ICAM1, ZFP36, EPN1, EGLN3, RELT, NOCT, NR4A3, LILRB4, NR4A2, ILK, HPS1, RPS6KA4, GPX1, CSK, WAS, LPAR3, NFKBIZ, LGALS9, SERPINA1, FKBP8, THBS1, CSF1R, NFKBIB, TNFAIP3, PKN1, JAK3, AP3D1, PIM1, MAPK7, TGFB1, CD4, MAPK3, POU2F2, CDK16, GAB2, TFE3, DOK2, VEGFA, P2RX1, PLXNB2, TPD52L1, QSOX1, MAFB, STXBP2, PPT1, WBP2, ICOSLG, USP5, EIF4EBP1

Column: 12967_2017_1252_MOESM2_ESM.xlsx-Table_S5_Gene_Sets_AML-NR-Unnamed_63
Caption: was performed. Cell suspensions (from viably frozen cell suspensions) were stained as previously described [**2**]  Additional file 2. Supplemental tables
Genes (53): TRPV4, PIM1, JAK3, CEBPB, HMOX1, MAPK3, NFKBIA, SSH1, TGFB1, PIK3R5, MAP3K6, UBE2S, SERPINA4, CDKN1A, COMT, PKM, VEGFA, ZFP36, GPX1, SOCS3, LGALS9, INPPL1, TOM1, TIAM1, RARA, SIN3B, PIK3R6, TRIM8, SASH1, OSM, NOTCH1, PPT1, CXCL2, CTSB, MTA1, P2RX1, JMJD6, LAT2, GSDMD, NUDT16, MAP2K3, HSF1, DUSP1, ITPRIP, TFE3, MAP2K2, POU2F2, KLF10, CSF1R, WBP2, USF1, EGLN3, NR4A2

Column: 12967_2017_1252_MOESM2_ESM.xlsx-Table_S5_Gene_Sets_AML-NR-Unnamed_64
Caption: was performed. Cell suspensions (from viably frozen cell suspensions) were stained as previously described [**2**]  Additional file 2. Supplemental tables
Genes (54): ATF6B, SLC38A2, P2RX1, BAG6, SOCS3, CEBPD, CSF1R, LILRB4, NACC2, PIK3R6, NFKBIB, MAP2K3, GORASP1, TRPV4, CEBPB, ITPRIP, NR4A2, COTL1, DUSP1, LPAR3, HSF1, XKR8, CD4, TGFB1, IGFBP4, DDIT4, PYGO1, C5AR1, CDKN1A, THBS1, ICOSLG, ICAM1, CNP, HPS1, GPS1, CTSB, PIN1, MAPK7, FAM20C, MAP2K2, LAMP1, ENG, TBC1D1, MAP2K7, PLAUR, SGSM3, NR4A3, PLOD1, TIAM1, CXCR4, TPD52L1, GPI, TFE3, RPS6KA4

Column: 12967_2017_1252_MOESM2_ESM.xlsx-Table_S5_Gene_Sets_AML-NR-Unnamed_65
Caption: was performed. Cell suspensions (from viably frozen cell suspensions) were stained as previously described [**2**]  Additional file 2. Supplemental tables
Genes (51): NR4A3, VEGFA, DLL1, TGFB1, CDKN1A, SLC26A6, MAPK3, PLXNA2, RPS6KA4, MAP2K3, AP1G2, TIAM1, SGSM3, MAPKAPK3, PSMB3, POR, OSM, PTPRE, UNC119, DDIT4, MAP2K7, PPP2R5B, USF1, SERPINA1, CD4, CXCL2, IL11, P2RX1, NEURL1, TFE3, NR1H2, MKNK2, ADRM1, NACC2, NOTCH1, POLR2E, CEBPB, RAD23A, C5AR1, PIK3R6, LGALS9, POU2F2, GRN, PKN1, MLX, PLAUR, MAPK7, PER1, CEBPD, SOCS3, HERPUD1

Column: 12967_2017_1252_MOESM2_ESM.xlsx-Table_S5_Gene_Sets_AML-NR-Unnamed_66
Caption: was performed. Cell suspensions (from viably frozen cell suspensions) were stained as previously described [**2**]  Additional file 2. Supplemental tables
Genes (54): DDIT4, NEURL1, LGALS3BP, PLD2, TFE3, IL15RA, IL10RA, SERPINA4, TFEB, VEGFA, LAMTOR1, NR4A2, KLF10, ILK, HMGA1, C5AR1, MAPK3, IL11, GNG3, TGFB1, SOCS3, HERPUD1, MAPKAPK3, TNFAIP3, AP1M1, VSIG4, LGALS9, PIK3R6, MAP3K6, MAP2K7, PER1, FURIN, OSM, MICAL2, PSMC4, GPI, AVPI1, THBS1, CTSB, LPAR3, TIAM1, PLXNB2, NCOR2, CXCL2, POLR2I, WAS, NTSR1, CSK, ICAM1, CYC1, LGALS1, HSF1, PKN1, COMT

Column: 12967_2017_1252_MOESM2_ESM.xlsx-Table_S5_Gene_Sets_AML-NR-Unnamed_67
Caption: was performed. Cell suspensions (from viably frozen cell suspensions) were stained as previously described [**2**]  Additional file 2. Supplemental tables
Genes (48): IRF5, RELT, INPPL1, PER1, HERPUD1, MAP2K2, ZFP36, PKN1, POR, GPX1, TGFB1, LOXL3, ROMO1, ILK, ICAM1, NEURL1, THBS1, GRN, PLA2G2F, MTCL2, RHBDF2, PSMD3, OSM, CD4, GNG3, TNFAIP3, NFKBIZ, ARHGAP45, HMGA1, NR4A1, NELFE, POLR2J, CD14, RPS6KA4, CSK, LIMK1, DUSP1, HPS1, FURIN, NR4A2, VEGFA, PIM1, IL11, LGALS9, IRF7, MKNK2, MAPK3, NACC2

Column: 12967_2017_1252_MOESM2_ESM.xlsx-Table_S5_Gene_Sets_AML-NR-Unnamed_68
Caption: was performed. Cell suspensions (from viably frozen cell suspensions) were stained as previously described [**2**]  Additional file 2. Supplemental tables
Genes (50): MTA1, PIK3R6, HMOX1, UBXN1, INTS1, PYGO1, SOCS3, IRF7, PIK3R5, RELT, FURIN, HBEGF, HCFC1, ILK, IRF5, POR, TFE3, NR4A1, MAPK3, MTCL2, TIAM1, LAT2, RAB34, HCK, FIBP, NOTCH1, ICAM1, SASH1, TP53INP2, RARA, MAP2K2, SGSM3, TNFAIP3, MAPK7, IL11, CD4, NTSR1, INPPL1, THBS1, CHST11, NR1H2, ORAI1, CSK, ITGAM, UNC119, NEURL1, PIN1, PLXNB2, PKN1, PSMB3

Column: 12967_2017_1252_MOESM2_ESM.xlsx-Table_S5_Gene_Sets_AML-NR-Unnamed_69
Caption: was performed. Cell suspensions (from viably frozen cell suspensions) were stained as previously described [**2**]  Additional file 2. Supplemental tables
Genes (51): INTS1, GAB2, WBP2, PIM1, TGFB1, NCOR2, CD4, NR4A2, TPD52L1, SASH1, PLAUR, ITGAM, CSRP1, SLC25A19, NACC2, ITGA5, MAPK3, GPX1, IL11, ADRM1, ITGAX, TYROBP, PPP2R5B, LRPAP1, DLL1, TIAM1, TNFAIP3, ILK, MAP2K2, IRF7, IL10RA, CSK, DDIT3, TP53INP2, POU2F2, DUSP1, PLD2, NEURL1, OSM, PYGO1, PSMC4, HOXA2, MACROH2A1, AVPI1, USP5, HCFC1, MTA1, HCK, CSF1R, EXOC7, PSMB3

Column: 12967_2017_1252_MOESM2_ESM.xlsx-Table_S5_Gene_Sets_AML-NR-Unnamed_70
Caption: was performed. Cell suspensions (from viably frozen cell suspensions) were stained as previously described [**2**]  Additional file 2. Supplemental tables
Genes (50): NTSR1, AVPI1, NCSTN, MAPK3, INTS1, PSMC4, CD4, IRF7, PPP2R1A, VPS28, PIK3R6, TPD52L1, SASH3, GPS1, IL11, ITGAX, THBS1, CEBPB, AP3D1, GAB2, PTPA, P2RX1, PNKD, LRP8, PIN1, DUSP2, MAP2K3, ITGA5, SH3PXD2B, HSF1, CSRNP1, JAK3, CTSB, FURIN, CDKN1A, CSF1R, USF2, ITGB2, PTGIR, PSMD3, OSM, SOCS3, HOXA2, WBP2, TNFAIP3, NEURL1, EIF4EBP1, ZSCAN5B, HCK, IL15RA

Column: 12967_2017_1252_MOESM2_ESM.xlsx-Table_S5_Gene_Sets_AML-NR-Unnamed_71
Caption: was performed. Cell suspensions (from viably frozen cell suspensions) were stained as previously described [**2**]  Additional file 2. Supplemental tables
Genes (45): TPT1, JAK3, CSF1R, LRP8, JUNB, OSM, PIM1, RELT, IGFBP4, CEBPB, LPAR3, WBP2, GAB2, CEBPD, PSMD3, PLAUR, CD4, IRF7, ITGA5, AVPI1, ITGAM, IL15RA, KLF10, PSMC4, MAPK7, VEGFA, CSRNP1, THBS1, PLXNA4, CD14, NR4A2, LGALS9, MAP2K7, GRINA, NOTCH1, CDKN1A, PTPA, CXCR4, MTA1, PTGIR, TIAM1, CLIC1, NEURL1, GPX1, MAP2K2

Column: 12967_2017_1252_MOESM2_ESM.xlsx-Table_S5_Gene_Sets_AML-NR-Unnamed_72
Caption: was performed. Cell suspensions (from viably frozen cell suspensions) were stained as previously described [**2**]  Additional file 2. Supplemental tables
Genes (49): ITGAM, TNFAIP3, IL11, PIK3R5, GZF1, MICAL1, TGFB1, PER1, AVPI1, IRF5, CXCR4, CD14, MAPKAPK3, IGFBP4, FURIN, RASGRP4, PKN1, GRN, MTCL2, TPT1, COMT, IRF7, NCSTN, SOCS3, HPS1, JAK3, RGL2, CD4, SLC26A6, PPP2R5B, CTSB, PPT1, RARA, PDE4B, ITGAX, HIP1, FAM20C, RERG, HSF1, TRPV4, JUNB, TIAM1, P2RX1, CEBPD, PIM1, JUND, MAP2K7, ITGA5, PIN1

Column: 12967_2017_1252_MOESM2_ESM.xlsx-Table_S5_Gene_Sets_AML-NR-Unnamed_73
Caption: was performed. Cell suspensions (from viably frozen cell suspensions) were stained as previously described [**2**]  Additional file 2. Supplemental tables
Genes (47): HK1, MAP3K6, PTPRE, RELT, LAMTOR1, ILK, JUND, SLC26A6, HIP1, STK40, CEBPB, PDE4B, CSK, CSF1R, ITGAM, LAT2, PIP5K1C, IRF7, KLF10, ITGB2, MAFB, MAPKAPK3, VEGFA, NEURL1, IL11, MAPK7, PLD2, OSM, PIN1, PER1, PIK3R6, DDIT4, TIAM1, RGL2, HMGA1, GAB2, CYC1, HCFC1, CXCR4, NR1H2, GRINA, CD14, TPD52L1, LAMP1, MAP2K2, BAG6, JAK3

Column: 12967_2017_1252_MOESM2_ESM.xlsx-Table_S5_Gene_Sets_AML-NR-Unnamed_74
Caption: was performed. Cell suspensions (from viably frozen cell suspensions) were stained as previously described [**2**]  Additional file 2. Supplemental tables
Genes (45): WAS, GAB2, CEBPB, NR1H2, NACC2, AVPI1, RARA, MAP2K2, TIAM1, MAPK3, HK1, NELFE, JAK3, USF1, NR4A3, NEURL1, HMOX1, MAPKAPK3, PIK3R5, POU2F2, PTGIR, PIP5K1C, TGFB1, INPPL1, CSK, RGL2, THBS1, TRIO, CDKN1A, SLC25A19, TESC, WBP2, MICAL1, NR4A1, HMGA1, ICAM1, TNFAIP3, MAP2K7, VSIG4, LAMTOR1, CXCR4, LPAR3, ROMO1, PTBP1, BAG6

Column: 12967_2017_1252_MOESM2_ESM.xlsx-Table_S5_Gene_Sets_AML-NR-Unnamed_75
Caption: was performed. Cell suspensions (from viably frozen cell suspensions) were stained as previously described [**2**]  Additional file 2. Supplemental tables
Genes (44): LAMTOR1, OSCAR, UNC119, NELFE, GAB2, DLL1, INPPL1, LAT2, MAPKAPK3, PKN1, RAB13, USF1, DUSP1, DDIT3, LAIR1, GMFG, HBE1, TRIO, RELT, TESC, P2RX1, RASGRP4, DDIT4, TP53INP2, OSM, RARA, AVPI1, JARID2, PNKD, WBP2, IRF5, NR4A1, PIM1, PCK2, USF2, ILK, MAP3K6, BAG6, HCK, NEURL1, PER1, JAK3, TNFAIP3, CEBPB

Column: 12967_2017_1252_MOESM2_ESM.xlsx-Table_S5_Gene_Sets_AML-NR-Unnamed_76
Caption: was performed. Cell suspensions (from viably frozen cell suspensions) were stained as previously described [**2**]  Additional file 2. Supplemental tables
Genes (45): JUNB, AGTRAP, TGFB1, JARID2, CXCR4, INPPL1, CEBPB, PSMB3, HCK, LAMP1, ICAM1, MACROH2A1, LRRK1, SH2B3, TP53INP2, ITGA5, DDIT3, TRIO, MAPK3, TNFAIP3, PLSCR3, HMOX1, HBZ, HSF1, CD14, HMBS, NR4A3, LRP8, JAK3, PTPRE, PIN1, NELFE, CSF1R, TPD52L1, THBS1, C2CD2L, CFP, RARA, HOXA2, DUSP1, USF2, LGALS1, LPAR3, RELT, CEBPD

Column: 12967_2017_1252_MOESM2_ESM.xlsx-Table_S5_Gene_Sets_AML-NR-Unnamed_77
Caption: was performed. Cell suspensions (from viably frozen cell suspensions) were stained as previously described [**2**]  Additional file 2. Supplemental tables
Genes (49): JUNB, HOXA2, RARA, JAK3, PPT1, PIN1, POU2F2, HBEGF, HCFC1, DUSP1, PLA2G2F, CXCR4, PIK3R5, MAPKAPK3, CSRNP1, HSF1, DPYSL2, PTBP1, CDKN1A, LRRK1, HIP1, DLL1, RANBP1, PPP2R1A, QSOX1, GMFG, MAPK7, C2CD2L, MAP2K2, ITPK1, PDLIM7, FAM20C, PDE4B, P2RX1, VEGFA, TIAM1, OSM, ATP6V1F, CD4, LPAR3, PER1, HMOX1, RELT, NR4A1, NR4A3, LGALS9, NR1H2, PSMC4, VSIG4

Column: 12967_2017_1252_MOESM2_ESM.xlsx-Table_S5_Gene_Sets_AML-NR-Unnamed_78
Caption: was performed. Cell suspensions (from viably frozen cell suspensions) were stained as previously described [**2**]  Additional file 2. Supplemental tables
Genes (48): FAM20C, WBP2, MACROH2A1, TRPV4, LGALS9, DLL1, HMGA1, RARA, NR4A3, THBS1, TRIM8, CSRNP1, PER1, TFPT, PIK3R6, ITGA5, MFN2, CDK16, MAFB, HBEGF, PIK3R5, DUSP1, RASGRP4, TPD52L1, JUND, MAP2K3, NUAK2, CEBPB, ICAM1, JAK3, RIC8A, PLAUR, JUNB, PPP2R5B, PSMD3, HCK, NR4A1, LIMK1, CD14, MAP2K2, PIM1, CSN3, HMOX1, VEGFA, RAB13, NACC2, P2RX1, TWF2

Column: 12967_2017_1252_MOESM2_ESM.xlsx-Table_S5_Gene_Sets_AML-NR-Unnamed_79
Caption: was performed. Cell suspensions (from viably frozen cell suspensions) were stained as previously described [**2**]  Additional file 2. Supplemental tables
Genes (48): PTGIR, VSIG4, LPAR3, JUND, CSK, CDKN1A, CFP, POU2F2, CEBPB, RARA, PLCB2, AATF, LIMK1, NR4A1, CD4, PIM1, LAMTOR1, TIAM1, MAP2K3, DUSP1, CSF1R, LGALS1, HMOX1, NUAK2, PTPRE, TFPT, MAP2K7, DUSP2, DLL1, PPP2R1A, TPD52L1, TRPV4, ENG, NISCH, TYK2, MAFB, PIN1, SLC26A6, ICAM1, PLXNB2, ITGA5, POLR2E, DPYSL2, PLD2, TESC, TLN1, NR4A3, FERMT3

Column: 12967_2017_1252_MOESM2_ESM.xlsx-Table_S5_Gene_Sets_AML-NR-Unnamed_80
Caption: was performed. Cell suspensions (from viably frozen cell suspensions) were stained as previously described [**2**]  Additional file 2. Supplemental tables
Genes (47): IL11, LAMP1, NABP2, HMOX1, RASGRP4, WBP2, DUSP2, CDK16, ENO1, NEURL1, RARA, IGFBP4, LGALS9, NACC2, RHBDF2, CDKN1A, NR4A1, ITGB2, HOXA2, GAB2, PIN1, PPP2R5B, PIM1, TESC, HSF1, NR1H2, EIF4EBP1, DLX3, NR4A3, RGL2, STK40, SERPINA1, SH2B3, TNFAIP2, TIAM1, TYROBP, CSRP1, PTPRE, AATF, ATF6B, FKBP8, MAP2K7, POLR2E, NUAK2, CEBPD, POLR2I, OSCAR

Column: 12967_2017_1252_MOESM2_ESM.xlsx-Table_S5_Gene_Sets_AML-NR-Unnamed_81
Caption: was performed. Cell suspensions (from viably frozen cell suspensions) were stained as previously described [**2**]  Additional file 2. Supplemental tables
Genes (47): JAK3, LAMP1, NR1H2, HSF1, LGALS9, LRP8, TTC7A, TYK2, NISCH, CUEDC2, HCK, VEGFA, PER1, PLAUR, PIK3R6, POLR2J, CSF1R, TNFAIP3, NR4A3, RARA, CFP, LPAR3, IL11, HBEGF, PKN1, LAMTOR1, TP53INP2, NABP2, POLR2I, TYROBP, NELFE, HK1, SSH1, PDE4B, NACC2, STK40, PPP2R5B, ILK, WBP2, AATF, SH2B3, AVPI1, PIN1, TET3, PTBP1, TRPV4, PLSCR3

Column: 12967_2017_1252_MOESM2_ESM.xlsx-Table_S5_Gene_Sets_AML-NR-Unnamed_82
Caption: was performed. Cell suspensions (from viably frozen cell suspensions) were stained as previously described [**2**]  Additional file 2. Supplemental tables
Genes (47): LPAR3, HSF1, PLAUR, IGFBP4, SSH3, PIN1, LRRK1, RARA, MICAL2, TYROBP, GAB2, PACSIN2, DNAJB1, MAPK3, ILK, HOXA2, RNF2, CSK, LGALS1, SASH3, POLR2J, ARHGAP45, HMGN2, LAMTOR1, NR1H2, PLD2, SH2B3, PSMB3, NR4A3, AVPI1, CEBPB, POU2F2, VEGFA, RAB13, HIP1, SSH1, NEURL1, TRIO, FKBP8, USF1, FAM20C, DLL1, RELT, NELFE, STK40, HMOX1, TRPV4

Column: 12967_2017_1252_MOESM2_ESM.xlsx-Table_S5_Gene_Sets_AML-NR-Unnamed_83
Caption: was performed. Cell suspensions (from viably frozen cell suspensions) were stained as previously described [**2**]  Additional file 2. Supplemental tables
Genes (42): VEGFA, PIK3R5, RAB13, TNFAIP3, HMGA1, ZNF516, SENP3, ICAM1, EIF4EBP1, C2CD2L, ATF6B, IL11, PTPRE, LRRK1, PIM1, SASH3, PSMC4, PKM, AGTRAP, CSRNP1, USF1, TFEB, USF2, LGALS3BP, DPYSL2, HSF1, PKN1, HMOX1, SERPINA1, LGALS1, FKBP8, DLL1, PER1, CDK16, HCK, POU2F2, TYK2, HBEGF, PIK3R6, STK40, G0S2, LGALS9

Column: 12967_2017_1252_MOESM2_ESM.xlsx-Table_S5_Gene_Sets_AML-NR-Unnamed_84
Caption: was performed. Cell suspensions (from viably frozen cell suspensions) were stained as previously described [**2**]  Additional file 2. Supplemental tables
Genes (35): ICAM1, LGALS9, DLL1, RELT, MAPKAPK3, HSF1, RARA, CUEDC2, HPS1, LGALS1, CLIC1, USF2, LRRK1, PLXNB2, ATF6B, MAPK3, HMOX1, CSK, DPYSL2, TYROBP, AGTRAP, PPP2R5B, ITGA5, ADAMTSL4, HMBS, HIP1, DSPP, GMFG, QSOX1, PSMD3, TPD52L1, PIM1, NR1H2, TRPV4, IL15RA

Column: 12967_2017_1252_MOESM2_ESM.xlsx-Table_S5_Gene_Sets_AML-NR-Unnamed_85
Caption: was performed. Cell suspensions (from viably frozen cell suspensions) were stained as previously described [**2**]  Additional file 2. Supplemental tables
Genes (35): SIDT2, HCK, CDKN1A, NR4A3, PKN1, HSF1, PDLIM7, ATP6V1F, ITGB2, ITGA5, ENG, NR1H2, ADAMTSL4, RAB13, MICAL2, LGALS1, DUSP1, PIN1, MAPK7, ARHGAP45, SNX33, LGALS9, RHBDF2, TYK2, ZFP36, CUEDC2, GORASP1, NR4A1, PIM1, UQCRC1, DLL1, RANBP1, VEGFA, POR, ILK

Column: 12967_2017_1252_MOESM2_ESM.xlsx-Table_S5_Gene_Sets_AML-NR-Unnamed_86
Caption: was performed. Cell suspensions (from viably frozen cell suspensions) were stained as previously described [**2**]  Additional file 2. Supplemental tables
Genes (35): SASH3, TTC7A, PPP2R5B, NCOR2, E2F4, PPP1CA, ICAM1, HBEGF, PIN1, HOXA2, LPAR3, NR1H2, G0S2, MAPK3, LGALS9, DPYSL2, MIDN, TPD52L1, CHST2, PLEKHG2, COPE, PHKG2, MAP2K2, VEGFA, LRP8, TWF2, MICAL1, ZNF516, TPT1, RARA, ITGAM, PIK3R5, LIMK1, PLD2, NR4A3

Column: 12967_2017_1252_MOESM2_ESM.xlsx-Table_S5_Gene_Sets_AML-NR-Unnamed_87
Caption: was performed. Cell suspensions (from viably frozen cell suspensions) were stained as previously described [**2**]  Additional file 2. Supplemental tables
Genes (37): PTPA, RNH1, CTSA, TPD52L1, PIM1, G0S2, MICAL2, TRPV4, ZMIZ1, USF1, CSRNP1, TTC7A, HIP1, VEGFA, NR4A3, COMT, HMOX1, JARID2, RHBDF2, MAPK7, ITGAX, POLR2E, DLL1, PLAUR, MAPK3, EIF4EBP1, HSF1, ICAM1, MICAL1, JAK3, GSDMD, PPP2R1A, FKBP8, NR1H2, RASGRP4, MAP2K3, CDKN1A

Column: 12967_2017_1252_MOESM2_ESM.xlsx-Table_S5_Gene_Sets_AML-NR-Unnamed_88
Caption: was performed. Cell suspensions (from viably frozen cell suspensions) were stained as previously described [**2**]  Additional file 2. Supplemental tables
Genes (34): HK1, PPP2R5B, CXCR4, USF1, RIN1, G0S2, MAP2K2, MAP2K7, USF2, ENG, POLR2I, POR, C3orf49, TPT1, ZNF516, NR4A1, DDIT4, PLD2, ICAM1, HSF1, DLL1, NOCT, CSF1R, LAMP1, HIP1, PIN1, JARID2, PYGO1, LGALS1, TRPV4, LGALS9, THEMIS2, MAPK7, ITGB2

Column: 12967_2017_1252_MOESM2_ESM.xlsx-Table_S5_Gene_Sets_AML-NR-Unnamed_89
Caption: was performed. Cell suspensions (from viably frozen cell suspensions) were stained as previously described [**2**]  Additional file 2. Supplemental tables
Genes (34): BRPF1, HOXA2, NR4A3, NR1H2, PPP1CA, SERPINA1, PLXNA2, CEBPB, DDIT4, CHCHD2, G0S2, IGFBP4, POR, HIP1, MAPK3, VEGFA, CSF1R, TRIO, HSF1, WAS, MAP2K3, PTPA, POLR2E, MAP2K2, ICAM1, LY6E, IL11, GAB2, POLR2J, PLAUR, LPAR3, MAPKAPK3, EIF4EBP1, SIDT2

Column: 12967_2017_1252_MOESM2_ESM.xlsx-Table_S5_Gene_Sets_AML-NR-Unnamed_90
Caption: was performed. Cell suspensions (from viably frozen cell suspensions) were stained as previously described [**2**]  Additional file 2. Supplemental tables
Genes (35): ENG, VEGFA, CSF1R, ICAM1, MAP2K7, HK1, EIF4EBP1, HSF1, PLOD1, PIK3R6, FKBP8, MAPKAPK3, POLR2I, MAPK7, TRIO, POR, ILK, NAGPA, LGALS3BP, MICAL1, SERPINA4, THEMIS2, IGFBP4, LAMTOR1, RASGRP4, PPP2R1A, PIM1, JAK3, CHST11, POU2F2, LAT2, WAS, MAP2K3, AATF, SERPINA1

Column: 12967_2017_1252_MOESM2_ESM.xlsx-Table_S5_Gene_Sets_AML-NR-Unnamed_91
Caption: was performed. Cell suspensions (from viably frozen cell suspensions) were stained as previously described [**2**]  Additional file 2. Supplemental tables
Genes (31): WAS, PYGO1, ATF6B, PPP2R5B, CEBPB, USF1, GORASP1, NELFE, SSH1, VEGFA, BCL7B, PDE4A, ICAM1, SNX33, INPPL1, PTPRE, MACROH2A1, POLR2J, CSK, MAP2K2, ENG, IL11, PIK3R6, LGALS9, DDIT4, POR, NIBAN2, PIN1, PSMC4, CHST11, TET3

Column: 12967_2017_1252_MOESM2_ESM.xlsx-Table_S5_Gene_Sets_AML-NR-Unnamed_92
Caption: was performed. Cell suspensions (from viably frozen cell suspensions) were stained as previously described [**2**]  Additional file 2. Supplemental tables
Genes (31): PKN1, ILK, NIBAN2, POLR2E, IRF5, CXCR4, SIGLEC16, CSF1R, RARA, SIDT2, HMOX1, MAP2K3, ZFP36, IL11, LAT2, USF2, BAG6, NCOR2, NR1H2, CLTB, ICAM1, PIM1, TRIO, CHST11, POU2F2, MACROH2A1, ITGA5, CSK, PLEKHG2, ATF6B, MICAL1

Column: 12967_2017_1252_MOESM2_ESM.xlsx-Table_S5_Gene_Sets_AML-NR-Unnamed_93
Caption: was performed. Cell suspensions (from viably frozen cell suspensions) were stained as previously described [**2**]  Additional file 2. Supplemental tables
Genes (32): IGFBP4, PLAUR, LRRK1, NR4A1, ILK, INPPL1, PKN1, PTPA, BCL7B, PYGO1, IRF7, MIDN, ITGB2, POLR2I, PPP1CA, CSF1R, MAFB, NR1H2, POLR2E, NELFE, ICAM1, PPP2R5B, PER1, GMFG, ATF6B, PKM, NIBAN2, DDIT4, PLEKHG2, MAPK3, ZFP36, HSF1

Column: 12967_2017_1252_MOESM2_ESM.xlsx-Table_S5_Gene_Sets_AML-NR-Unnamed_94
Caption: was performed. Cell suspensions (from viably frozen cell suspensions) were stained as previously described [**2**]  Additional file 2. Supplemental tables
Genes (29): SIGLEC16, ZFP36, LGALS9, PPP1CA, FERMT3, PSMC4, EGLN3, PTBP1, CSF1R, ITGA5, MAPK3, THOC6, HMOX1, MAP2K2, RIC8A, MACROH2A1, ICAM1, VEGFA, MICAL2, PLD2, PLEKHG2, CSRNP1, IL11, PIK3R6, NCOR2, GSDMD, POLR2J, POLR2I, LRP8

Column: 12967_2017_1252_MOESM2_ESM.xlsx-Table_S5_Gene_Sets_AML-NR-Unnamed_95
Caption: was performed. Cell suspensions (from viably frozen cell suspensions) were stained as previously described [**2**]  Additional file 2. Supplemental tables
Genes (28): TRPV4, NOCT, POU2F2, PLCB2, MAP2K2, PIN1, RARA, PPP1CA, GMFG, PPP2R1A, ZNF516, PPP2R5B, ILK, CXCR4, NR4A1, HBEGF, ARHGEF11, CSK, POLR2J, THOC6, EPN1, NCOR2, POR, TFPT, IRF5, IGFBP4, ITGB2, MAP2K3

Column: 12967_2017_1252_MOESM2_ESM.xlsx-Table_S5_Gene_Sets_AML-NR-Unnamed_96
Caption: was performed. Cell suspensions (from viably frozen cell suspensions) were stained as previously described [**2**]  Additional file 2. Supplemental tables
Genes (29): ENG, MACROH2A1, PPP2R5B, PPP2R1A, USF1, PTPA, POU2F2, CSRNP1, LY6E, MAP2K3, MICAL2, PSMC4, LRP8, MAP2K7, IRF7, LRRK1, THOC6, ITGB2, PIM1, PKN1, MAPK3, PLAUR, HSF1, POR, MAPKAPK3, PIK3R6, CSF1R, LAMP1, VEGFA

Column: 12967_2017_1252_MOESM2_ESM.xlsx-Table_S5_Gene_Sets_AML-NR-Unnamed_97
Caption: was performed. Cell suspensions (from viably frozen cell suspensions) were stained as previously described [**2**]  Additional file 2. Supplemental tables
Genes (27): MAPK7, PIN1, PIK3R6, PPP2R1A, ATF6B, TESC, PLD2, DDIT3, CSK, ZNF516, HERPUD1, VEGFA, WAS, IRF5, MICAL2, TFPT, RNF2, PTBP1, MAPK3, NAGPA, CSF1R, MAP2K7, CHST11, NR4A3, HSF1, CXCR4, PTPA
